Gene lists read by software from the paper's tables and supplementary files (Rummagene). Names were converted to human gene symbols, whatever the organism studied; row order is not kept.

Genes (9): CCL15, CCL5, CD163, CXCL9, DKK3, IL17A, IL33R, MMP3, WFDC2
Column: v1.xml-Table_2-Serum_Biomarker

Paper: PMC13528694
